Paper: PMC10873576
Source: Rummagene, which extracts columns of genes from supplementary tables. Genes are given as human symbols even where the study used another organism, and not in the table's order.

Column: btae062_supplementary_data.pdf-1-Unnamed_1
Genes (11): CD44, CD7, CD8A, CHGA, CR2, IL3RA, KLRB1, MUC1, PECAM1, PTPRC, SOX9

Column: btae062_supplementary_data.pdf-1-Unnamed_2
Genes (12): CD163, CD19, CD34, CD4, CD7, CD8A, CHGA, FUT4, KIT, MUC1, NCAM1, SOX9

Column: btae062_supplementary_data.pdf-1-Unnamed_3
Genes (19): BCL2, CD163, CD19, CD36, CD38, CD44, CD69, CD8A, CR2, FUT4, ITLN1, KIT, KLRB1, KRT7, MUC1, NCAM1, PECAM1, SDC1, SOX9

Column: btae062_supplementary_data.pdf-1-Unnamed_4
Genes (15): BCL2, CD36, CD4, CD68, CD69, CD8A, CDX2, CHGA, FUT4, IL3RA, ITGA6, KIT, KRT7, MUC2, NCAM1

Column: btae062_supplementary_data.pdf-1-Unnamed_5
Genes (14): BCL2, CD163, CD68, CD7, CDX2, CHGA, CR2, ITGA1, ITLN1, KLRB1, MRC1, MUC1, PTPRC, SDC1

Column: btae062_supplementary_data.pdf-2-Unnamed_0
Genes (8): CD44, CD5, CD68, IL7R, KIT, PECAM1, SOX9, THY1

Column: btae062_supplementary_data.pdf-2-Unnamed_2
Genes (12): CD163, CD19, CD4, CD44, CD7, CDX2, ITGA1, ITLN1, LYVE1, PTPRC, SDC1, SOX9

Column: btae062_supplementary_data.pdf-2-Unnamed_4
Genes (7): CD163, CD68, CR2, FUT4, IL7R, ITGA6, THY1
